Source: Rummagene, which extracts columns of genes from supplementary tables. Genes are given as human symbols even where the study used another organism, and not in the table's order.

Genes (7): BAX, BCL2, CASP3, GPX3, GSR, MDH1, SOD1
Column: dddt-10-4079.nxml--Genes
Caption: observed between the groups with respect to antioxidant, apoptotic and anti-apoptotic gene expressions (P>0.05; **Table 1**)  Antioxidant, apoptotic and anti-apoptotic gene expressions in experimental and control groupsGSRGPX3SOD1NOSHSPA7BAXBCL2CASP3MDH1

Paper: PMC5170617
